Paper: PMC13791698
Gene lists read by software from the paper's tables and supplementary files (Rummagene). Names were converted to human gene symbols, whatever the organism studied; row order is not kept.

Column: v1.xml-Table_1-Molecule
Genes (43): RIPK3, HMGB1, PRDX3, CASP1, NQO1, TPX2, FDX1, IL18, SIRT3, HDAC3, DHODH, CHMP5, GSDMD, METTL14, CASP3, SOD2, LPCAT3, SOX9, GLS, EZH2, TRPV1, LDHB, CASP8, GPX4, FTH1, NLRP3, SLC3A2, TLR3, NLRP1, CHMP4B, RIPK1, ZBP1, PDLIM1, PIEZO1, HMOX1, METTL3, CAV1, HAMP, MLKL, IRF1, ALOX15, NCOA4, ACSL4
